Paper: PMC4477660
Source: Rummagene, which extracts columns of genes from supplementary tables. Genes are given as human symbols even where the study used another organism, and not in the table's order.

Column: supp_gkv430_nar-00324-v-2015-File008.doc-1-Antibodies_used_in_study
Caption: SUPPLEMENTARY DATA
Genes (7): HDAC8, TET1, HDAC2, HDAC1, GAPDH, RBBP7, HDAC3
